Paper: PMC10294276
Gene lists read by software from the paper's tables and supplementary files (Rummagene). Names were converted to human gene symbols, whatever the organism studied; row order is not kept.

Column: FEB2-597-1384-s002.xlsx-Table_S5-Unnamed_2; FEB2-597-1384-s002.xlsx-Table_S9-Table_S9_Frequency_of_COVID-19_age-associated_genes_in_GTEx_tissues
Caption: = 0.25 showed the overall best correlation and P‐value between CRS and age (Table **S7**)  Table S1. GTEx Baseline expression of ACE2 in different tissues, adjusted for age and sex. Table S2. MEGENA modules, single cell based average expression and cell percentage. Table S3. MEGENA modules, ranks and functional enrichments. Table S4. MEGENA modules, and additional functional enrichments. Table S5. Statistics of COVID‐19 gene expression changes associated with age (FDR ≤ 0.05) in GTEx v8. Table S6. Frequency of tissues that contain COVID‐19 age‐associated genes. Table S7. Correlation between CRS (τ) and age in GTEx tissues. Table S8. SARS‐CoV‐2 tissue enrichment. Table S9. Frequency of COVID‐19 age‐associated genes in GTEx tissues  Click here for additional data file
Genes (195): TSPAN1, LPAR1, L1CAM, CLDN10, SLC6A14, NETO1, CEACAM6, ERMP1, TMPRSS11B, PCDHA11, C3AR1, PSCA, RTN4RL2, GRIK2, SLITRK6, MMP25, P2RY6, CEACAM1, PCDHAC1, SLC28A3, CNTN5, GABRP, PSEN1, ULBP2, PCDHA5, ABCA12, CD24, SIGLEC1, SLC29A4, GPR18, PLAUR, LY6D, ABCA13, CD274, SLC16A4, FAS, EVI2B, MUC16, SSPN, EGFR, DSC3, TREM1, SLC2A4, SLC44A1, GABRB2, F3, CNTN1, CLCA2, HCAR3, TNFSF4, ENPP6, LRRC19, CD38, RNF149, PHEX, LILRB2, PCDHA2, TMEM154, SLC1A3, SLC38A4, EDA2R, CCR1, EMB, FFAR2, SDK2, UPK1B, PTPRZ1, LRRN1, F2RL2, MUC15, IL17RD, ABCA1, CD48, SLC41A2, CLDN1, IL2RG, PRLR, MYADM, LAMP3, SLC15A2, CD55, SCN5A, GPR160, NRXN1, NRXN3, ALPL, NCSTN, VNN2, CD164, ELAPOR1, SLC22A4, SECTM1, CCRL2, DLK2, CLEC7A, CD69, BTC, TLR2, SLCO1C1, GRIN3B, CPD, TLR6, IL31RA, SLAMF7, NRG1, AQP10, CD300E, CNNM4, DSC1, TNFRSF17, LNPEP, CDCP1, PTPRJ, PTAFR, ERBB4, PDCD1LG2, FCGR2C, CLDN16, TMEM255A, GPR87, EGF, EDAR, CDHR5, OXTR, RHBDL2, SCN9A, CASD1, SLC24A4, SUSD3, SLC39A8, ENTPD3, UNC5A, SCN3A, CD177, PCDHGC5, SORL1, VSTM1, NCMAP, ABCC3, CLDND1, GIPR, TNFRSF11A, LMBR1, MUC4, PROM1, ACE2, TSPAN8, SLC8A1, CLCA4, SLC6A15, GNRHR, PCDHA12, ITGAX, TMPRSS11E, OLR1, CD47, DDR1, PIGR, IL1R2, CNTN3, EVI2A, PTPRN2, VNN1, ADORA3, IL1RAP, CHRM3, TMEM62, SLC22A15, SLC37A3, LY75, TNFSF13B, CXCL16, ITFG1, NRG4, STEAP4, AMIGO2, SPPL2A, DUOX1, MUC13, TPBG, SLC33A1, SLC12A6, FREM2, TLR1, ADCY2, NTSR1, EPHA6, SLC39A6, RAET1G, CACNG8, SLC8A2, IL22RA1, ATP1B1, EPHA7, CEACAM5
